Paper: PMC9883157
Source: Rummagene, which extracts columns of genes from supplementary tables. Genes are given as human symbols even where the study used another organism, and not in the table's order.

Column: 41375_2022_1746_MOESM3_ESM.xlsx-Supp_Table_S5-Unnamed_1
Caption: infant ALL, we individually tested azacitidine, decitabine and zebularine against a representative panel of **1**  Supplementary Tables
Genes (65): TPST2 CARMIL2 MINK1 PLXND1 LINGO3 LAMA5 SYNJ2 TDRD9 PAPOLB MMP17 INPP5A SIPA1 DNAH14 CYP4F22 F11 RGS3 SSBP3 KMT2D KCNG2 GAL3ST1 RNF40 ARHGAP9 ZNF324 KEAP1 COQ8A TCF25 GALNS ARHGAP39 DDX41 CRTAC1 TMEM240 MYO9B GET4 MAEA SH2B2 WWP2 NLRX1 PRKAR1B TSPAN4 CDC42BPB CAMK2B THOP1 MRAP ZBTB46 RNF213 CHST5 MYO1C AKT1 SUN1 LLGL2 C1QTNF4 CLUH MC1R PCGF3 HERC2 ZNF446 BCL2L14 RAB11FIP3 ZNF282 MYO18A AP2A2 CAPN15 WDR90 RBM15B MYH10

Column: 41375_2022_1746_MOESM3_ESM.xlsx-Supp_Table_S5-Unnamed_2
Caption: infant ALL, we individually tested azacitidine, decitabine and zebularine against a representative panel of **1**  Supplementary Tables
Genes (160): ANKS3 PTPN18 POFUT2 ABR EXOC3 FAM217B GPR132 MMP15 ADAM30 SPTBN2 CANT1 CIT SMARCD3 LPAR2 MYADM TNK2 SIK1 PTDSS2 KLHDC7A TSNARE1 MAP2K7 TBC1D24 CTBP1 CTBP2 LTB4R RASL10B ATP11A SMURF1 UNC5CL TBCD ALG3 EEF1D HGFAC TAF1C MYT1L SLC35H1 MRPL55 NSD2 GAA MBTPS1 LMF1 RHBDD2 TOR4A CCDC85C CIDEB ATG4B RHOT2 CD82 SCUBE1 COL4A2 MAD1L1 PTPN14 MAPK8IP3 AMFR ATG9A ADRA2C RFX2 PACS2 CSF3R RECQL4 CCDC40 CBS TOR1AIP2 WDR24 OTUD3 STRIP1 USB1 CDK10 GJB4 MPST EPN3 ARHGEF40 LRP8 CHD2 PITRM1 SGSM2 CNOT2 AP5Z1 GEMIN4 FBXL14 DRC3 EIPR1 DIP2C ZNF319 MAPK15 LTB4R2 CD81 AACS MFHAS1 NXN CFAP45 TRPT1 NFATC1 DAPK3 PPP1R3D NCOR2 PAOX TST CHLSN EIF4E3 APOLD1 HDLBP FERMT3 SIGLEC15 GPC1 GPR146 KDM4B ANKRD39 TECPR1 ZNF573 PML KCNAB2 CMTR1 SRRM2 PAX5 CHPF2 DNAH17 SLC22A23 ZBTB32 LAMP1 OR2B11 PRPF31 SDF4 DISP1 SLC45A3 C20orf144 AGAP3 USP20 EIF4EBP3 CHERP FAM193B NAPA LTBP4 CAMSAP1 ABCA3 EPHB4 CSNK2A2 MATN1 HDAC4 SDK1 ANKRD23 RBM4 PHLDB1 BAIAP3 DAZAP1 PTPRF POLR2B ANKHD1 PHETA1 DRC11L TNS3 RHO FRMD4A CRACR2A GIT1 DNAH2 NECAB3 B3GALT6 EXOC3L4 MOB3C

Column: 41375_2022_1746_MOESM3_ESM.xlsx-Supp_Table_S7-Unnamed_1
Caption: infant ALL, we individually tested azacitidine, decitabine and zebularine against a representative panel of **1**  Supplementary Tables
Genes (842): MATN1 TDRD1 TMTC1 ANXA8 ALPL SACK1F CHRNA1 LIMCH1 ARRDC4 GAGE2A ARNT2 TG ADGRG5 COL5A3 TRPM5 S100A16 KCNJ18 ZSCAN10 HKDC1 KCNN1 HOXD13 ACTN2 SLFN14 TUBAL3 MAGEB16 SOX10 MAT1A XG CXCL11 CD300LB SHISA8 SCNN1A RHEX SNTA1 ZNF366 NECTIN4 CACNA1A CNGA1 AXL AMBP PKP3 CORT CCKBR DCAF8L2 ADCYAP1 DMKN PCP4L1 PAGE5 FGFBP1 LGALS7 TXNIP KCNG2 AMY1C SPZ1 TVP23C LAMB2 NGB ZNF683 CDKN1C CEACAM3 TCP11L2 H2AC6 TNNC2 CA8 CD34 ENTPD8 SMPD1 MYT1L RPL10L PPP1R3A PKP1 MS4A15 F2RL1 HSF5 TAFA5 CTCFL LRRC32 GHRL FCAMR IL17C RTP3 KCNJ1 TAF7L PAGE2 FTHL17 GPRIN3 KIF12 CDHR2 AKAP19 PCDHGB7 ZNF300 ADHFE1 MAEL CBLC CA4 GAL3ST3 LAMA2 DMTN IFI44L CNGA4 TEX101 SLC25A18 FAT1 CORIN ALPK3 DCAF8L1 BCAN GDPD4 SSX1 ZNF727 CACNA2D1 SYP KCNV2 RARRES2 LSAMP CALN1 RILPL1 PEG10 LDHAL6A SLCO2B1 CLC ACTL8 IGF1 DNAAF1 SLC34A2 COL6A1 SLITRK4 CFAP144 TCF23 H4C8 SERTAD1 HYAL1 SLC6A11 MPC1L DDX4 LHX6 CNN3 KLHL38 TCN1 ABCC12 HSPA12B DENND2B NR5A1 FAM50B POU3F1 DGKI FSTL5 TREML1 FOLR2 PHLDA3 ABO TMEM74B TEKT2 C9orf57 TVP23A CCNA1 PIWIL2 RHOXF1 PRG2 MAGEC1 PGLYRP1 GPR25 GABBR2 PLCD3 SLC12A8 UCMA PLPP3 PTGES REDIC1 NPR1 FOLR3 TNNI1 IL32 OLFM2 ALOX15 SLC39A12 SOX11 MEIOSIN RASGRP3 SORCS1 CALHM3 CHRM3 TCP11 GRIN2C SFRP5 NOTCH3 TDRD9 PIGR CCN5 MMP15 AKR1E2 ALLC RND2 H2AB1 LOC728392 TMEM229B MS4A14 FLNC UCHL1 RASGEF1A RASIP1 TMEM235 H2BC5 CAMK2A CIMAP1D ADAD2 MAGEA3 TEX13D OLFML3 SIAE DHRS2 WDR72 NKAIN4 NSG1 TCF24 DYNLT3 KIRREL3 KIF7 TFPI2 PDE2A THBS2 MOK MST1R ERVFC1 OTOF HRH3 CACNA1I CT45A10 RLBP1 EEPD1 POU4F1 SPATA6L POMC COX6B2 SH2D3A C10orf105 SH2D4B FNDC11 DCAF4L1 PPBP CCDC80 CA9 DBNDD1 CA6 OTUD6A ADAMTS18 DNAH8 CTAG2 TDRD12 ZNF750 PRSS36 GDA S100A5 LAMP3 RBPMS ANO9 PRKACG FAM3B CPT1C TUBA3C CLEC18A PTK6 MAGEB6 CTNNA2 ILDR1 KLHDC7A RTL5 MAB21L4 CHRM5 PRSS2 PTH2R ZNF479 IL1R1 DPPA4 GSTM2 ATOSB RASEF TKTL1 TMEM200A KIAA1549L EPPK1 UBTD1 VCX2 GIMAP6 TOGARAM2 FABP6 BTN1A1 ALPG EGFLAM NQO1 CCDC116 CX3CR1 MYO3B ACSBG1 GIMAP8 TSPEAR REN KRT17 S100A3 SYNGR3 CDH5 PRTFDC1 BMF ITGB7 SLC17A7 TPD52L1 SCGB3A1 APOD ARHGEF3 CD2 TBX2 VWA5B2 MYL9 PRR20G PDIA2 TTBK1 DNAH3 PDZD2 MRGPRE CCN4 ALX3 KRT86 KRABD1 EFHD1 CHGB ERICH3 LMO1 RRAD TSPYL6 LARGE2 NOS1 TMEM255A ZNF534 LAMC2 CXCR1 SIGLEC1 ATOH8 PTPN3 MYO1A S100Z SFN QPCT BTBD18 AICDA CGREF1 CR2 YPEL3 CHRNA6 SSX3 GAGE1 SYCP3 DPEP3 UPB1 MYLK3 BDKRB2 LINGO1 PGLYRP2 GNLY OTP ZNF723 DKK3 CYP2W1 CYP4F3 GATA1 GJB7 SH3RF2 RAB32 TEX11 NELL2 SLC43A2 CT45A1 DNAJC5G LINGO4 PSORS1C2 CAVIN3 NKAPL CTHRC1 ZNF544 CSAG1 H2BC21 GPAT2 INMT CPNE5 S100B INSL6 CYP1A1 TPO RIMBP2 ROBO1 COL17A1 CHRNE PNLDC1 EFNA1 ZNF560 MORC1 DUOX1 COL13A1 LOC112268317 SEMA6A SLC26A11 ANGPT2 CTSW PEG3 IL33R RORC TAS1R1 ERBB3 UGT8 TSPAN6 MXRA8 SOHLH1 STAB1 UROC1 FMR1NB PYY A2M TP53I3 ADAD1 PNPLA7 DAPK2 H2BC12 ADGRE2 RBM44 MAGEB1 H3C6 DMRTC2 MGP CYP2F1 MAGEB17 TRIM55 BTG2 SYCE1 FMO3 SSX2 RAB41 DBH PRDM16 NEUROG3 MAL FAM133A GABRR1 FXYD3 AQP1 PPL PRR19 KBTBD12 RPA4 VCX3B CRACDL CPLX1 CDH4 NPPC CNR2 PLA2G5 LGI4 APOBEC2 SLC24A3 TNFSF9 DNAJB2 SLC6A19 TMEM72 CEL RIN2 AMZ1 SLC24A2 TCN2 AQP3 HTR3A MAGEC2 CTF1 PID1 FGFBP2 BRDT H2BC4 KCP RD3L BRINP1 STK31 ZNF135 EXOC3L1 GFRA4 CCDC40 LIN7A TFDP3 SALL1 SYNC TEX14 ADAMTS20 FERMT1 ZNF141 OLFML2A ZNF239 MAGEB10 MLF1 KIAA0513 SIPA1L2 SLITRK6 KLHDC8A CD3E FNDC5 TUBA3E WFIKKN2 EDIL3 RBP7 ADAMTS14 CCDC63 SYN3 PPP1R2C TTC39A AKAP12 CXCR3 TRIM54 B3GNT4 H4C15 SELENBP1 FAM9C TRIM50 CRYBA4 LRRN2 DMRTB1 ATP8B1 ZBP1 ADAM8 RHOC ACTBL2 NNAT SLC10A4 PGC COL21A1 ZNF208 TMEM130 MB SUPT20HL2 CALHM1 SAMD14 SPHK1 TMEM236 CACNG4 FABP3 MS4A1 CELF3 GPR183 RBMY1A1 ADIPOQ MAP3K19 FBXO2 GMPR SELENOM PSG3 CYSRT1 NRXN3 SPATA31C1 AGRP POU3F3 FATE1 FAM9B PLBD1 MRC1 LANCL3 MMP8 AK7 SPMAP2 PROX1 KRT16 ENTPD2 PNMA5 ST8SIA6 LAG3 FOXJ1 CLEC2L THNSL2 MAB21L2 ODAD4 YY2 PNPLA4 CD300E ADORA3 RNF212 FGF6 ENTPD1 TUBA3D ADGRE1 GP1BA COL6A3 PCSK9 LY6K SCIN SPMIP9 ZDHHC19 ROBO4 SOX15 GABRA5 MSLN TH DIO3 AURKC SMIM22 ZNF354C CKB MYL2 RBMY1E SHE TNNT2 MEIKIN PTX3 MAGEA1 PDLIM4 ZNF595 KRT81 MYO16 TRIM29 EPX MSANTD1 MAGEA10 FNDC1 PDZD4 TFPI EZHIP VCX WNT9A MAOA ALOX12 WHRN ATP2B2 SPDYC VSTM4 MAGEA9B NEIL1 PAGE2B CEND1 TRPC5OS IL18RAP CXCR5 ARSF KCNK17 PAPPA INSC MSGN1 SLC6A16 SEPTIN4 MOV10L1 LYPD5 FGF1 GPC3 FAXDC2 CLIC3 GSG1 FCN2 MEI1 PIK3IP1 NR4A2 KDELR3 GPRC5C CD82 PIPOX GOLT1A CCDC152 MAGEA6 EDN2 GRIN1 ZNF541 ABCA6 ZNF578 WNT10A DUSP26 RAB3B SULT4A1 NEFH LGALS2 PAGE1 IFITM5 LCN2 GABRB3 CA7 CRIP2 CLEC18C NANOG PFN2 HAS1 PRELP S100A6 AIM2 SOAT2 INPP5J RHOXF2B KCNH3 IL10RA GPC4 C1S PACSIN1 RP1 ADRA2A PASD1 GRB7 TEX13C IL24 PKIB SBK2 EPHA2 EBF3 NFILZ ITGA2B FKBP1B ASCL2 CPE WDR86 CAVIN1 ZNF732 FCER1A IGSF10 PTPRG MYCN IL23R WNT5B SMPD3 MYO1B EMP2 CD3G PRL ITK HID1 CRABP2 TBX3 MAGEB2 SPATA31D1 SSTR2 CBLN3 CRHR2 CD52 IRF6 CFAP251 CETP CNTN2 VCX3A RAB25 TMPRSS9 SLC16A4 CDO1 PRSS50 ARMH1 ELOVL4 DDX43 MAGEA4 DNAAF11 HORMAD1 SYT2 AFAP1L1 SCARA5 SLC1A7 ZNF257 CLEC10A TAF1L PHYHD1 DSCAML1 EPS8L2 ATP1A2 PIWIL3 TPTE SP140 FGF13 BCAS1 SIGLEC6 SERPING1 KLHL35 IGFALS RNF17 TMEM150C TMEM132A COL14A1 ESRP2 PPP4R3C ENO4 NEURL1 BCL6B TM4SF1 COX7B2 SPATA21 HDGFL1 PLCH1 GCNA PGF SCEL BEST1 TCL1B PTPRN OAS3 LOC101059915 FKBP6 FBXL13 CXCL10 HPN CYGB ACSL6 EVPL MAGEA12 PRG3 AIRE TERB1 GPR158 UNC5B PAX2 ARC TNNC1 SLC14A2 NEBL ACE ANGPT4 ARHGAP22 GADD45G TMEM45B CCL1 FAM171A1 OVOL1 CD226 NKX6-3 GDF15 KLHL40 FERMT2 MFAP5 PADI4 CFP ELAPOR1 FUCA1 DNALI1 TDRD6 ABCA9 GCSAML DAZL MMP1 KIF25 IZUMO4 BAIAP3 HMCN1 PHOSPHO1 MT1H IL17B MVP H2AB3 TFF3 NHLRC1 DCAF4L2 FAM184B

Column: 41375_2022_1746_MOESM3_ESM.xlsx-Supp_Table_S13-Supplemental_Table_S13_List_of_significant_protein_hits_for_azacitidine_and_decitabine_and_their_overlap
Caption: infant ALL, we individually tested azacitidine, decitabine and zebularine against a representative panel of **1**  Supplementary Tables
Genes (213): ESCO2 BCKDHB MTHFD2 MRPS26 CLASRP IPO5 AKT1S1 TRIP13 BBC3 RPP25L MRPL3 AARS1 RTN4IP1 L3MBTL3 FOXK1 LYRM2 DCK IRF8 DMAP1 GMPR CRAT MRPS23 KANSL1 PUDP DLAT HARS1 ANGEL2 QPRT UMPS ERI1 EP400 NSUN6 EBNA1BP2 DIP2A CEP350 GIGYF2 SPICE1 NAPA TOP3B G3BP1 CTC1 GLRX3 URB1 MVB12A CDK18 ZNF292 UVSSA PPP2R3C PARD3 SNX1 MAPKAPK3 PLA2G15 MZB1 RGS3 EMSY LRPPRC IFT88 UBASH3B URB2 COPRS DDX51 RPS13 EFL1 ALDH5A1 RGS12 ZNHIT2 BTF3 HARS2 DDX60 MDN1 BROX UEVLD GM2A GLB1 REXO1 OGDH ATP7A TNRC6A GTPBP2 CTPS1 TMX1 RCAN1 MRPL9 MRPL47 TRIP12 MBLAC2 PLXNA3 CCAR2 ACOT9 POLL CHAF1A MRPS5 SH3RF3 UIMC1 ABCF2 RPL35A TOP3A MRPL43 HSF1 TSC22D1 FDFT1 TRIM38 CDK5RAP3 RFK EEF1A2 ANAPC13 NOS3 SACS CTIF MEX3D DDX41 INTS5 SECISBP2L TAF9B CFL1 ZFPM1 DSTN PRAG1 CREB1 RASSF5 WDR91 ME2 TTI1 HNRNPU UPRT MTHFD1 IFT74 HSPBP1 DDX27 ZMPSTE24 EPS8 RPL34 PTPRE TRPT1 TRAF3IP3 SAE1 ZFR MRPL53 TUT1 FARSA DDX31 PUS1 ZZZ3 H1-10 NOP9 ZBED1 ZKSCAN1 NQO2 NSUN2 SINHCAF MSH2 PABPC1 IMPDH2 LDB1 TRDMT1 CMC1 RPS18 LRRC28 MTERF4 UBLCP1 IMPDH1 RPS27L TYMS MRPS15 KDM1B DDHD1 PKN3 TRNT1 CPNE7 COQ6 MYO1D HDDC2 WDR59 SSB MOGS CNDP2 PPP1CC SP1 CARS1 FANCI MICAL3 ZNF148 NKAP DNMT3A MRPS24 DARS2 EEF1E1 METTL5 NUDT18 RPL15 PDCD7 BOLA3 MRM2 DTNBP1 ACAP3 ACSF2 APOA1 USP24 RPL32 JUND HPS4 CDCA3 TARS1 TSC22D3 MYSM1 RTF2 SMAP2 PCYT2 SIKE1 ARHGAP19 VWA3B NUFIP1 STAT5A

Column: 41375_2022_1746_MOESM3_ESM.xlsx-Supp_Table_S13-Unnamed_1
Caption: infant ALL, we individually tested azacitidine, decitabine and zebularine against a representative panel of **1**  Supplementary Tables
Genes (164): SUPT4H1 FAM204A LENG9 SDHAF2 HDAC6 CYRIA CHD1L SECISBP2L WDR76 KCTD10 MOGS PALLD CHTF8 MTMR1 PPIG DDX52 ACSF3 WDR7 SLU7 CENPE MED13L METTL2B TSC22D1 FAM107B EEF1A2 POGK RNF135 CXXC1 TPRG1L INPP5B CASP6 PQBP1 MYSM1 GLRX5 PDE4DIP ANAPC13 MRPS15 CHD7 MNAT1 NCOA7 TDRD7 KLHL26 FLAD1 CMPK2 PRAG1 FIGNL1 AKAP17A DDX60 DTD2 STX5 INTS6 URB1 ACAP3 TRMT61B GEMIN4 ZBTB35 SETMAR ASB7 UIMC1 ABITRAM HYCC1 AKT1S1 ALS2 TBC1D2B ATN1 TNS3 IRAG2 HDHD5 URB2 NLRP1 RABGAP1L CBR4 BBS7 TAF1 PARP9 IFIT2 ALDH1B1 ZNHIT2 MAD2L2 SUCLA2 RBM45 EIF2AK4 L3MBTL3 PACS1 COG2 PCMTD1 RAB24 SCAF1 LGR6 FERMT2 NUFIP1 BTF3 RPS10 URGCP ERG WDR59 SCLY IRGQ SKIC2 MAPKBP1 WDTC1 TCEA2 ACAD10 ZNF24 MDN1 DDX51 FBXO6 PTK7 CDK18 RANBP10 RRP1B AHDC1 PLEK SPEN POGZ NUDT1 CAT NFX1 ITPK1 RNF181 CLTA NOA1 FKBP11 HIRIP3 GM2A HDAC5 CTPS1 KMT2B BRD9 TUBGCP4 RTN4 ZHX2 TNIP1 RPS18 ARHGAP30 DMXL1 ZBED1 HUS1 DIP2A DMXL2 HSPA14 TYMS FNIP1 CAMK1D MRPS26 HSD17B7 UPRT NUCB1 PIK3AP1 DCK GNL3L GLB1 SNX5 FLCN GNA15 SMG6 HOOK2 POLR3E MRPL3 SSBP4 NEDD9 EXOC4 DDX28 UEVLD

Column: 41375_2022_1746_MOESM3_ESM.xlsx-Supp_Table_S13-Unnamed_2
Caption: infant ALL, we individually tested azacitidine, decitabine and zebularine against a representative panel of **1**  Supplementary Tables
Genes (34): RPS18 L3MBTL3 GM2A ZBED1 URB2 UEVLD URB1 CDK18 UPRT MRPS15 MDN1 MYSM1 PRAG1 MRPS26 DCK CTPS1 MRPL3 NUFIP1 AKT1S1 UIMC1 SECISBP2L DDX60 TYMS ZNHIT2 EEF1A2 ANAPC13 DIP2A BTF3 GLB1 ACAP3 DDX51 MOGS TSC22D1 WDR59
